Paper: PMC10873154 (part 2 of 4)
Gene lists read by software from the paper's tables and supplementary files (Rummagene). Names were converted to human gene symbols, whatever the organism studied; row order is not kept.

Column: mmc2.xlsx-Breast-TC
Genes (987): A2ML1, AAGAB, ABAT, ABCA2, ABCC11, ABCD3, ABCG1, ABHD2, ABLIM3, ACADSB, ACAN, ACOX2, ACTG2, ACTN4, ACVR1B, ADAMTS15, ADAMTS9, ADCY1, ADCY5, ADCY6, ADCY9, ADGRA3, ADGRB2, ADGRV1, ADIPOR2, AFF3, AGGF1, AGL, AGR2, AGR3, AGTR1, AKR7A3, ALB, ALDH1A3, ALDH6A1, ALPL, AMD1, AMFR, AMIGO2, AMPD2, ANKRD30A, ANP32E, ANXA1, ANXA3, ANXA9, AP1G2, AP2B1, APBB2, APP, APPBP2, AQP5, AR, ARF3, ARFGEF3, ARFIP2, ARHGAP21, ARHGAP32, ARHGEF2, ARHGEF9, ARL3, ARL4C, ARRB1, ARSG, ART3, ASAH1, ASTN2, ATAD3A, ATL2, ATOSA, ATP11C, ATP6AP1, ATP7B, ATP8B1, B3GNT5, B3GNT7, B4GALT2, BAZ2A, BCAM, BCAS1, BCAS4, BCL11A, BCL2, BCL2L1, BECN1, BHLHE40, BIN1, BLVRA, BMAL2, BMERB1, BMPR1B, BOC, BRI3, BTBD3, BTF3, BTG3, BTRC, BYSL, BZW1, C17orf58, C1GALT1, C1orf198, C21orf91, C9orf152, CA12, CACNA1H, CACNA2D2, CACNG4, CALB2, CALCOCO2, CANT1, CAPN13, CAPN6, CAPN8, CARTPT, CASD1, CAV2, CAVIN3, CCDC125, CCDC14, CCDC170, CCDC71L, CCDC74A, CCDC9B, CCND1, CCNG2, CCNY, CD177, CD46, CD82, CD83, CDC123, CDC20, CDC42EP1, CDC50B, CDCA7, CDCA8, CDH3, CDK17, CDK2AP1, CDK6, CDKN2A, CDS1, CDYL2, CEACAM5, CEBPB, CELSR1, CENPW, CERS2, CERS4, CERS6, CERT1, CHAD, CHD1, CHGA, CHGB, CHI3L1, CHI3L2, CHRD, CHST15, CHST2, CHST3, CIRBP, CISH, CLDN1, CLEC3A, CLEC7A, CLGN, CLIP4, CLSTN2, CLTC, CMBL, CMTM7, CNST, CNTNAP2, COG2, COL11A2, COL22A1, COL27A1, COL9A3, COMMD2, COPZ1, CORO2A, COTL1, COX6C, CPB1, CPEB2, CPEB4, CPNE2, CPT1A, CRAT, CREB3L2, CREB3L4, CRLF1, CRNKL1, CROT, CRYAB, CSPG4, CSRP2, CST5, CSTB, CTNNBIP1, CTR9, CTSV, CTTNBP2NL, CX3CL1, CXADR, CXCL16, CXXC5, CYB561, CYB5A, CYB5R1, CYB5R2, CYP2A6, CYP2B6, CYP4B1, CYP4Z1, CYYR1, DACH1, DAPK1, DAZAP2, DCAF10, DCD, DCPH1, DCTN4, DEGS2, DEK, DELE1, DEPP1, DESI1, DGAT2, DHX29, DIPK2A, DMAC1, DMD, DNAJA4, DNAJC1, DNAJC12, DNAJC2, DNALI1, DRC9, DSC2, DSC3, DSG1, DSG3, DTNB, DUSP5, E2F3, EAF1, EAPP, EARS2, ECM1, EEF1A2, EEIG1, EFNB1, EGFR, EHBP1, ELF5, ELMOD2, ELOVL2, ELOVL5, ELP2, EML4, EN1, ENO1, ENPP1, ENTPD5, EPB41L5, EPHB3, EPN3, ERBB3, ERBB4, ERGIC1, ERLIN2, ERRFI1, ESR1, ETNK2, ETV5, ETV6, EVL, EXOC2, EXOC6, EXT1, EXTL3, FAAH, FABP5, FABP7, FAF1, FAF2, FAH, FAM107A, FAM120AOS, FAM171A1, FAM174B, FAM20A, FAM20C, FAM234B, FAM241A, FASN, FAT1, FAT2, FBH1, FBL, FBLIM1, FBP1, FBXL5, FBXL7, FDCSP, FGB, FGD3, FGG, FLNA, FMN1, FMNL2, FMO2, FNDC3B, FNIP1, FOXA1, FOXC1, FOXP4, FRMD3, FRMD4A, FRS2, FSCN1, FSIP1, FUT8, FXYD5, FXYD6, FYCO1, FZD7, G6PC3, GABRP, GALNT10, GALNT6, GALNT7, GAMT, GASK1B, GATA2, GATA3, GCNT2, GDAP1, GDF15, GFRA1, GLI3, GLIPR2, GLS, GLUD1, GLUL, GMDS, GMPR2, GNPNAT1, GOLM2, GP2, GPD1L, GPM6B, GPN1, GPR160, GPR161, GPRC5B, GPT2, GREB1, GRHL1, GRIK3, GSE1, GSN, GSTM3, GSTP1, GTPBP4, HACD3, HAPLN3, HCAR1, HDAC11, HDAC2, HDGF, HEBP1, HEXIM1, HID1, HIP1, HMGA1, HMGCS2, HNRNPH2, HOXB2, HPX, HSD17B4, HSDL2, HSPB8, IBTK, ID4, IDO1, IFFO2, IFRD1, IFT140, IGF2BP2, IL17RD, IL27RA, IL32, IL34, IL6ST, ILF2, IMPA2, INPP4B, INPP5J, IRAK1, IRS1, IRX1, ISOC1, ITGA6, ITGA9, ITGB4, ITGB8, ITM2C, ITPK1, ITPR1, IVD, JADE2, JKAMP, JOSD1, JPT2, KANK1, KANK4, KAT6B, KCMF1, KCNE4, KCNJ3, KCNK5, KCNN4, KCTD3, KDM1A, KDM4B, KHDRBS3, KIAA0040, KIAA0232, KIAA1549L, KIAA2013, KIF12, KIF16B, KIF2C, KIF3B, KIF5C, KIFBP, KIFC3, KIT, KITLG, KLF5, KLHDC3, KLHL12, KLHL21, KLK10, KLK5, KLK6, KLK7, KMT2B, KRT14, KRT16, KRT17, KRT18, KRT23, KRT4, KRT5, KRT6A, KRT6B, KRT81, KTN1, LAD1, LAMB3, LAMC2, LAMP3, LARGE2, LARP4, LASP1, LBR, LCN2, LDHB, LEO1, LGALS8, LIMA1, LIMK1, LIMK2, LMBRD2, LMO4, LMX1B, LONRF2, LOXL4, LPIN1, LRATD2, LRBA, LRIG1, LRP6, LRRC8C, LRRC8D, LRRK1, LSR, LY6D, LYN, LZTS3, MACIR, MAGED2, MAGOH, MAML2, MAN2B2, MAP2, MAP3K6, MAP4K4, MAPK9, MAPRE2, MAPT, MARVELD2, MAST4, MCCC2, MCM5, MDFI, MEAK7, MED13L, MEGF9, MELTF, MET, MEX3A, MFGE8, MFHAS1, MICALL1, MID1, MINDY1, MISP, MLPH, MLXIP, MMP7, MOAP1, MOGS, MPV17L, MPZL1, MPZL2, MRAS, MREG, MRFAP1, MRPL2, MRPS27, MRPS30, MRPS5, MRTFB, MSI2, MSLN, MSMB, MSN, MT1X, MTHFD1L, MTSS2, MUC16, MUC2, MUC6, MYO10, MYO5C, N4BP3, NASP, NAT1, NBR1, NCAM2, NCAN, NCAPD2, NCK1, NCK2, NCOA7, NCS1, NDFIP1, NDRG2, NECAB3, NEK9, NELL2, NES, NFATC4, NFIB, NFIL3, NFIX, NFKB2, NFKBIE, NHERF1, NKAIN1, NLK, NOTCH1, NOVA1, NPEPPS, NPNT, NPR3, NRIP1, NRIP3, NSF, NT5DC2, NUCB2, NUDT16, NUDT4, NUP93, NXN, NXPE3, OCIAD1, ODC1, ODR4, OGFRL1, OLFM2, OPRPN, OPTN, ORMDL3, OSBPL3, P4HTM, PADI2, PAIP2, PANK3, PAPSS1, PARD6B, PATZ1, PBX1, PCBP4, PCK2, PDCD5, PDE7A, PDE9A, PDHA1, PDK1, PDXK, PDZK1IP1, PELI1, PERP, PEX11A, PFKP, PGBD5, PGM1, PGR, PHC2, PHF12, PHGDH, PI3, PIM1, PIP, PIP4K2C, PISD, PJA2, PKIB, PKP1, PLAGL1, PLAUR, PLCG2, PLD1, PLEKHF2, PLEKHG1, PLEKHG2, PLEKHO1, PLOD1, PLOD3, PLXNA1, PM20D2, PML, PNPO, PNRC1, POLR1E, PPP1CB, PPP1R14C, PPP1R18, PPP1R3C, PPP2CA, PREX1, PRKAG1, PRKCD, PRKD3, PRKX, PRLR, PRMT2, PRNP, PROM1, PRR13, PRR15, PSAT1, PSMB2, PSME4, PTGER3, PTK7, PTN, PTP4A2, PTPN1, PTPN14, PTPN2, PTPRN2, PTPRT, PUM3, PVR, PXDC1, QDPR, RAB11FIP1, RAB11FIP3, RAB27B, RAB30, RAB5B, RABEP1, RAD50, RALGAPB, RALGPS2, RAP2B, RARA, RARRES1, RASD2, RASEF, RASSF4, RBM17, RBM38, RBM47, RBMS1, RCAN1, RCC2, RCN3, REEP5, RELB, REPS2, RET, RETREG1, RETREG3, RGMA, RGS2, RHBDF2, RHOB, RIMS4, RIOK1, RMDN3, RMND1, RMND5B, RND3, RNF103, RNF14, RNF145, RNF150, RNF220, RPS27A, RPS7, RRAGD, RRM2B, RRP1, RRP1B, RSU1, RTKN, RUNDC1, RUNX3, S100A1, S100A2, S100A8, S100B, S1PR3, SAA1, SAMD4B, SAR1B, SCAMP1, SCCPDH, SCGB1D2, SCGB2A2, SCNN1A, SCPEP1, SCUBE2, SEC16A, SELENOT, SEMA3F, SEPHS1, SEPHS2, SERBP1, SERINC3, SERPINA5, SERPINA6, SERPINB5, SERPINE2, SERPINH1, SERPINI1, SF3A3, SF3B6, SFRP1, SFT2D2, SH3BGRL, SH3KBP1, SH3PXD2B, SHC4, SHROOM1, SIAH2, SIDT1, SIRPA, SKI, SKP1, SLC10A3, SLC16A1, SLC16A6, SLC19A2, SLC1A1, SLC1A2, SLC1A4, SLC22A5, SLC25A37, SLC25A46, SLC27A2, SLC2A10, SLC30A5, SLC30A8, SLC39A11, SLC39A6, SLC39A9, SLC40A1, SLC43A3, SLC44A4, SLC4A8, SLC5A6, SLC66A2, SLC6A14, SLC7A2, SLC7A8, SLITRK6, SLPI, SMAD5, SMG5, SMIM14, SMIM22, SMO, SMOC1, SMR3B, SOD2, SOD3, SORD, SOX11, SOX8, SOX9, SPATA20, SPDEF, SPEG, SPG11, SPHK1, SPOP, SPOPL, SPR, SPRYD3, SPSB1, SPTLC2, SRD5A1, SREBF1, SRF, SRP54, SRPK1, SRSF6, SSH3, STAC2, STARD10, STC2, STEAP3, STK38, STK38L, STK40, STMN1, STRN3, SUN2, SUPT5H, SUSD3, SYAP1, SYBU, SYNJ2BP, SYNM, SYS1, SYT1, SYT13, SYT17, SYTL2, SYTL4, TADA2B, TANK, TAP2, TAPT1, TAT, TBC1D1, TBC1D9, TBX3, TCEAL1, TCEAL3, TCEAL4, TCF7L1, TCF7L2, TCTN1, TENT4A, TES, TESMIN, TFCP2L1, TFF1, TFF3, TGFA, THEMIS2, THSD4, TIMCC, TINAGL1, TKFC, TLE3, TMBIM4, TMBIM6, TMED7, TMEM135, TMEM139, TMEM144, TMEM150C, TMEM158, TMEM192, TMEM25, TMEM43, TMEM62, TMEM63C, TMEM65, TMEM87B, TMEM9B, TNFRSF21, TOB1, TOM1L1, TOX3, TP53BP2, TP53INP1, TPBG, TPRG1, TPRN, TRERF1, TRH, TRIM2, TRIM29, TRIM3, TRIM47, TRIM65, TRIP10, TRIQK, TRPA1, TSLIG3A, TSPAN1, TSPAN13, TSPAN15, TSPAN31, TSPAN33, TSPO, TSPYL1, TTC39A, TTC7A, TTLL4, TTYH1, TTYH3, TUBB, TUBB6, UBE2E3, UBE3B, UBR1, UBR7, UCHL1, UEVLD, UGCG, UGDH, UGP2, UGT8, UNC13D, UQCRH, USB1, USP32, USP6NL, VASN, VAV3, VEZT, VGLL1, VIM, VLDLR, VPS37B, VSTM2A, WDR43, WFS1, WIF1, WIPF2, WNK4, WWP1, WWTR1, XDH, XPNPEP1, YBX1, YBX3, YEATS2, YES1, YTHDC2, ZBTB42, ZDHHC18, ZFYVE16, ZMYND8, ZNF385A, ZNF462, ZNF521, ZNF552, ZNF587, ZNF652, ZNF689, ZNF703, ZNF92, ZSWIM4

Column: mmc2.xlsx-Breast-GAiN
Genes (985): A2ML1, AAGAB, ABAT, ABCA12, ABCC11, ABCC5, ABHD2, ABLIM3, ACADSB, ACAN, ACOX2, ACSL4, ACTG2, ACTR10, ACVR1B, ADAMTS15, ADAMTS9, ADCY1, ADCY5, ADCY6, ADCY9, ADD1, ADGRA3, ADGRL2, ADGRV1, AFF1, AFF3, AFF4, AGGF1, AGL, AGR2, AGR3, AGTR1, AKR1C2, AKR1C3, AKR7A3, ALB, ALDH3B2, ALDH6A1, ALOX15B, ALPL, AMFR, AMIGO2, AMPD2, ANKRD30A, ANKRD50, ANP32E, ANXA1, ANXA3, ANXA9, AP3B1, APBB2, APEH, APPBP2, APPL2, AQP5, AR, AREG, ARF3, ARFGEF3, ARFIP1, ARFIP2, ARHGAP21, ARHGAP32, ARHGEF9, ARID2, ARL4C, ARSG, ART3, ASTN2, ATG16L1, ATL2, ATOSA, ATP7B, ATP8B1, B3GNT5, B3GNT7, B4GALT2, BAZ2A, BCAM, BCAS1, BCAS4, BCL11A, BCL2L1, BECN1, BLVRA, BMAL2, BMERB1, BMPR1B, BOC, BRD8, BTF3, BTG2, BTG3, BTRC, BUB3, C17orf58, C21orf91, C4A, C4B, C5orf15, C5orf24, C9orf152, CA12, CACFD1, CACNA1H, CACNA2D2, CACNG4, CALB2, CALCOCO2, CAPN13, CAPN6, CAPN8, CARTPT, CASD1, CASZ1, CBFB, CBX4, CCDC125, CCDC170, CCDC74A, CCND1, CCND2, CCNG2, CD46, CD82, CDC20, CDC42EP1, CDC50B, CDCA7, CDH2, CDH3, CDK17, CDK2AP1, CDK6, CDKN2A, CDYL2, CEACAM5, CEACAM6, CEBPB, CELSR1, CENPW, CERS4, CERS6, CERT1, CGA, CHAD, CHD6, CHD8, CHGA, CHGB, CHI3L1, CHI3L2, CHRD, CHST15, CHST2, CHST3, CHURC1, CIPC, CIRBP, CISH, CLDN1, CLEC3A, CLGN, CLIC6, CLIP4, CLSTN2, CMBL, CMTM7, CMYA5, CNKSR3, CNST, CNTNAP2, COG2, COL11A2, COL17A1, COL22A1, COL27A1, COL9A3, COPS8, COPZ1, COQ4, CORO2A, COTL1, COX6C, CPB1, CPEB2, CPEB4, CPNE2, CPT1A, CRAT, CREB3L4, CRLF1, CRNKL1, CROT, CRYAB, CSNK1A1, CSPG4, CSRP2, CST5, CTPS1, CTR9, CTSV, CX3CL1, CXCL14, CXCL16, CXXC5, CYB5A, CYB5R1, CYB5R2, CYP1B1, CYP2A6, CYP2B6, CYP4B1, CYP4X1, CYP4Z1, CYYR1, DACH1, DAPK1, DAZAP2, DCAF10, DCAF5, DCPH1, DCTN4, DEGS2, DEK, DELE1, DEPP1, DESI1, DESI2, DGAT2, DHRS2, DHX29, DIPK2A, DLK1, DMD, DMKN, DMXL1, DNAJA4, DNAJC1, DNAJC12, DNALI1, DNMBP, DOP1B, DRC9, DSC2, DSC3, DSG1, DSG3, DUSP5, E2F3, EAF1, EAPP, EARS2, ECEL1, ECI2, ECM1, EEF1A2, EEIG1, EGFR, ELF5, ELMO2, ELMOD2, ELN, ELOVL2, ELOVL5, ELP2, EMC3, EMP2, EN1, ENPP1, ENTPD5, EPB41L5, EPN3, ERBB3, ERBB4, ERBIN, ERGIC1, ESR1, ETNK2, ETV6, EVL, EXD2, EXOC2, EXOC6, FAAH, FAF2, FAH, FAM107A, FAM110B, FAM111A, FAM120A, FAM120AOS, FAM171A1, FAM174B, FAM20A, FAM234B, FAM241A, FAM3B, FASN, FAT2, FAXDC2, FBLIM1, FBLN5, FBP1, FBXL16, FBXL5, FBXL7, FDCSP, FGB, FGD3, FGFR2, FGG, FMN1, FMNL2, FMO2, FNIP1, FOLR1, FOXA1, FOXC1, FOXP1, FRMD3, FRS2, FRY, FRZB, FSCN1, FSIP1, FUT8, FXYD5, FXYD6, FYCO1, FZD7, G6PC3, GABRP, GALNT10, GALNT5, GALNT6, GALNT7, GAMT, GASK1B, GATA2, GATA3, GDAP1, GDF15, GDI1, GFRA1, GLI3, GLIPR2, GLS, GLT8D1, GLYR1, GMPR2, GNPNAT1, GOLGB1, GOLM2, GP2, GPBP1, GPD1L, GPM6B, GPN1, GPR160, GPR161, GPRC5B, GPRC5C, GREB1, GRIK3, GSE1, GSPT1, GSTM3, GSTP1, GTF3C1, HACD3, HAPLN3, HAPSTR1, HCAR1, HDGF, HEATR6, HEBP1, HECTD4, HEXIM1, HID1, HIF1AN, HMGA1, HMGCS2, HNRNPH2, HOXB2, HOXB3, HPX, HR, HSD17B4, HSDL2, HSH2D, HSPA2, HSPB8, IBTK, ID4, IDO1, IFFO2, IFRD1, IFT140, IGBP1, IGF1R, IGF2, IGF2BP2, IGSF1, IL17RD, IL27RA, IL34, IL6ST, IMPA2, INPP4B, INPP5J, IRX1, IRX5, ISOC1, ITGB8, ITM2C, ITPR1, IVD, JKAMP, JOSD1, JPT2, KANK4, KANSL3, KAT6B, KATNIP, KCMF1, KCNE4, KCNJ3, KCNK5, KCNMA1, KCNN4, KCTD3, KDM4B, KHDRBS3, KIAA0040, KIAA0232, KIAA0319L, KIAA1549L, KIF12, KIF16B, KIF3B, KIFBP, KIFC3, KIT, KLF5, KLHDC7B, KLK10, KLK5, KLK6, KLK7, KRT14, KRT16, KRT17, KRT18, KRT23, KRT4, KRT5, KRT6A, KRT6B, KRT81, KSR1, LAD1, LAMC2, LAMP3, LARGE1, LARGE2, LCN2, LDHB, LDLRAD4, LEO1, LFNG, LGALS8, LGR6, LIMA1, LMBRD2, LMO4, LMX1B, LNPEP, LONP2, LONRF2, LOXL4, LPIN1, LRBA, LRG1, LRIG1, LRRC8C, LRRC8D, LRRFIP1, LURAP1L, LY6D, LYN, LZTS3, MACO1, MAGED2, MAGOH, MAML2, MAN2B2, MAP4K4, MAP9, MAPK9, MAPT, MARVELD2, MAST4, MAT2A, MBD6, MCCC2, MDFI, MEAK7, MED13L, MEGF9, MELTF, MET, METRN, MEX3A, MFGE8, MFHAS1, MGAT4A, MICALL1, MIDEAS, MINDY1, MISP, MLPH, MLXIP, MMP7, MMP9, MOAP1, MOGS, MON2, MOXD1, MPV17L, MPZL2, MRAS, MREG, MRFAP1, MRFAP1L1, MRPS27, MRPS30, MRTFB, MS4A7, MSI2, MSLN, MSMB, MSN, MT1X, MTCL2, MTHFD1L, MTMR2, MUC2, MUCL1, MYLIP, MYO10, MYO5C, N4BP3, NAT1, NBR1, NCALD, NCAM2, NCAN, NCCRP1, NCK1, NCK2, NCOA7, NCS1, NDFIP1, NDRG2, NECAB3, NEK9, NELL2, NES, NEURL1, NFATC4, NFE2L3, NFIB, NFIL3, NFKBIE, NHERF1, NKAIN1, NOP2, NOTCH1, NOVA1, NPM3, NPR3, NR2F1, NRIP3, NSF, NSMCE4A, NUDT16, NUDT4, NUMA1, NUP93, NXN, ODR4, OLFM2, OPRPN, OSBPL3, P4HTM, PADI2, PAIP2, PANK3, PAPSS1, PARD6B, PATZ1, PBX1, PCED1B, PCNX4, PCSK1, PDE9A, PDPK1, PDXK, PDZK1IP1, PELI1, PEX11A, PEX19, PGBD5, PGR, PHF20, PHGDH, PI3, PI4KA, PIGQ, PIM1, PIP, PJA2, PKIB, PKP1, PLA2G12A, PLAGL1, PLCG2, PLD1, PLEKHF2, PLEKHG1, PLEKHG4B, PLEKHM2, PLOD1, PLOD3, PLS3, PM20D2, PNRC1, POLR1E, PPIL2, PPM1A, PPP1CB, PPP1R14C, PPP1R37, PPP1R3C, PPP2CA, PPP6C, PRELP, PREX1, PRKAG1, PRKCD, PRKD3, PRKX, PRLR, PRNP, PROM1, PRR13, PRR15, PRR15L, PSAT1, PSEN1, PSMC6, PTGER3, PTGS2, PTN, PTPN14, PTPN2, PTPRT, PUM3, PUS7, PXDC1, PXMP4, QDPR, QKI, RAB11A, RAB11FIP1, RAB11FIP3, RAB27B, RAB30, RAB5B, RAB5C, RABEP1, RAD50, RALGAPB, RALGPS2, RAMP3, RAP2B, RAP2C, RARA, RARRES1, RASD2, RASEF, RASSF4, RBM38, RBM39, RBM47, RBMS1, RCAN1, RCN1, RDH10, REEP5, REEP6, RELB, REPS2, RERG, RET, RETREG1, RETREG3, RETSAT, REXO2, RGMA, RGS2, RHOB, RHOH, RIMS4, RMDN3, RMND1, RMND5B, RNF103, RNF139, RNF14, RNF141, RNF150, RNF43, ROGDI, RPRD1B, RRAGD, RRP1B, RSU1, RTF1, RTKN, RTN4RL1, RUNDC1, RUNX3, S100A1, S100A2, S100A8, S100B, SAMD8, SAP30L, SAR1B, SCAMP1, SCAMP4, SCCPDH, SCGB1D2, SCNN1A, SCUBE2, SEC14L2, SEC16A, SECISBP2, SEL1L3, SELENOT, SEMA3F, SEPHS2, SEPTIN8, SERBP1, SERINC3, SERPINA5, SERPINA6, SERPINB5, SERPINE2, SERPINI1, SFN, SFRP1, SFT2D2, SFXN2, SFXN5, SH3BGRL, SH3GLB2, SHC4, SHISA2, SHROOM1, SHTN1, SIAH2, SIDT1, SIRPA, SKIC3, SKP1, SKP2, SLC16A1, SLC16A6, SLC19A2, SLC1A1, SLC22A5, SLC25A37, SLC25A46, SLC27A2, SLC2A10, SLC30A5, SLC30A8, SLC35A3, SLC35F2, SLC39A11, SLC39A6, SLC39A9, SLC40A1, SLC43A3, SLC44A4, SLC4A8, SLC6A14, SLC7A2, SLC7A8, SLITRK6, SLPI, SLU7, SMAD5, SMARCC2, SMIM14, SMIM15, SMIM22, SMO, SMOC1, SMR3B, SNAP23, SNAP29, SORD, SOX8, SP1, SPATA20, SPCS1, SPDEF, SPG11, SPHK1, SPOPL, SPRYD3, SPTLC2, SREK1, SRF, SRPK1, SRRM2, SRSF6, SSH3, SSTR2, STAC2, STAM2, STARD10, STC2, STEAP2, STEAP3, STK38, STRN3, SUCLG2, SUSD3, SYBU, SYNJ2BP, SYNM, SYS1, SYT1, SYT13, SYT17, SYTL2, SYTL4, TAB3, TADA2B, TAF9B, TAOK2, TAPT1, TAT, TBC1D1, TBC1D9, TBX3, TCEAL1, TCEAL3, TCF7L1, TCTN1, TES, TESMIN, TF, TFCP2L1, TFF1, TFF3, TFPI2, TGFA, THSD4, THUMPD1, TINF2, TJP3, TKFC, TLE3, TMBIM4, TMBIM6, TMC4, TMC5, TMED7, TMEM135, TMEM139, TMEM144, TMEM150C, TMEM158, TMEM192, TMEM205, TMEM25, TMEM41B, TMEM62, TMEM63C, TMEM87B, TMEM9B, TNFRSF21, TNNT1, TOB1, TOM1L1, TOX3, TOX4, TP53INP1, TPBG, TPCN1, TPRG1, TRERF1, TRH, TRIM2, TRIM29, TRIM3, TRIQK, TRPA1, TSC22D3, TSG101, TSPAN1, TSPAN13, TSPAN15, TSPAN31, TSPAN33, TTC39A, TTC7A, TTLL4, TTYH1, TUBB6, TXNDC15, UBD, UBE2E3, UBE2K, UBE3B, UBL3, UBR1, UCHL1, UCK2, UEVLD, UGCG, UGDH, UGP2, UGT8, UQCRH, USB1, USP32, USP6NL, VANGL2, VAV3, VEZF1, VEZT, VGLL1, VLDLR, VPS39, VPS72, VSTM2A, WBP1L, WDR90, WFS1, WIF1, WNK4, WWP1, WWTR1, XDH, XIAP, XYLT2, YBX1, YBX3, YEATS2, YTHDC2, YWHAB, ZBTB42, ZBTB7A, ZDHHC18, ZFHX3, ZFYVE16, ZMYND8, ZNF385A, ZNF462, ZNF486, ZNF552, ZNF587, ZNF689, ZNF703, ZNF91, ZNF92, ZSWIM4

Column: mmc2.xlsx-Breast-Small
Genes (981): A2ML1, AAK1, ABAT, ABCA2, ABCA3, ABCC11, ABCC5, ABCF2, ABHD2, ABLIM3, ACADSB, ACOX2, ACSL4, ACSS3, ACTG2, ADAMTS15, ADCY1, ADCY5, ADCY9, ADD1, ADGRL2, ADGRV1, ADM, AFF1, AFF3, AFF4, AFTPH, AGGF1, AGL, AGR2, AGR3, AGT, AHNAK, AIF1L, AKAP9, AKR1B1, AKR7A2, AKR7A3, ALCAM, ALDH1L2, ALDH6A1, ALYREF, AMFR, ANKRD30A, ANKRD50, ANP32B, ANP32E, ANXA1, ANXA6, ANXA9, AP1M2, AP3B1, AP3M1, AP5M1, APBB2, APC, APPBP2, AR, ARF5, ARFGEF3, ARHGAP12, ARHGAP32, ARHGEF2, ARHGEF3, ARL4C, ARSG, ART3, ATG2B, ATL2, ATN1, ATOSA, ATP1A1, ATP6AP1, ATP7B, ATP8B1, AVL9, B4GALT2, B4GALT5, BCAM, BCAS1, BCAS4, BCAT1, BCL11A, BCR, BDP1, BIRC5, BLTP1, BLVRA, BMAL2, BMPR1B, BOC, BOP1, BPIFB1, BRIX1, BRWD1, BTG2, BYSL, C17orf58, C1QTNF1, C1orf198, C9orf152, CA12, CACNA1H, CACNA2D2, CACNG4, CADPS2, CALB2, CALCOCO2, CAPN13, CAPN6, CAPN8, CASZ1, CAV2, CCDC125, CCDC170, CCDC6, CCDC71L, CCDC74A, CCND1, CCNE1, CCNG1, CCNG2, CD46, CD59, CDC123, CDC20, CDC42BPB, CDC42BPG, CDC42EP1, CDC5L, CDCA5, CDCA7, CDH1, CDH3, CDK13, CDK17, CDK2AP1, CDK4, CDKN2A, CDYL2, CEACAM5, CEACAM6, CEBPB, CERT1, CGA, CHAD, CHD1, CHD1L, CHGA, CHGB, CHI3L1, CHI3L2, CHML, CHMP2A, CHORDC1, CHST15, CHST3, CITED4, CKS1B, CLCA2, CLEC3A, CLEC7A, CLIC6, CLSTN2, CLTC, CMAS, CMBL, CMTM7, CMYA5, COL10A1, COL17A1, COL22A1, COL27A1, COL2A1, COL9A2, COL9A3, COLGALT1, CORO1C, COX6C, CP, CPEB2, CPEB4, CPM, CPT1A, CREB3L4, CRIP2, CRISP3, CRISPLD1, CRNKL1, CROT, CRYAB, CSRP2, CSTB, CTNND2, CTPS1, CTSF, CX3CL1, CXCL16, CXXC5, CYB5A, CYB5R2, CYBRD1, CYP1B1, CYP2B6, CYP4B1, CYYR1, DAAM1, DACH1, DCAF10, DCBLD2, DCPH1, DDI2, DDIT4, DEGS2, DEK, DEPP1, DESI1, DGAT2, DHRS2, DHRS7, DKC1, DMD, DMXL1, DNAJA4, DNAJC12, DNALI1, DOP1B, DRC9, DRG1, DSC2, DSC3, DSG1, DSG3, DUSP5, EBNA1BP2, ECEL1, EEF1A2, EEF1B2, EEIG1, EFNA1, EFNB1, EGFR, EIF5A, ELF1, ELF5, ELK1, ELN, ELOVL5, ELP2, EMC3, EMP2, EN1, ENPP1, ENTPD5, EPB41L2, EPB41L5, EPG5, EPHB3, EPS8L1, ERBB4, ERBIN, ERGIC1, ERI3, ERLEC1, ERN1, ESR1, ETNK2, ETV6, EVL, EXT2, EXTL3, EZR, FAAH, FABP7, FAF2, FAM107A, FAM110B, FAM120AOS, FAM171A1, FAM174B, FAM20A, FAM20C, FAM241A, FAT1, FAT2, FBL, FBLN5, FBXL16, FBXL5, FBXL7, FGFR3, FMN1, FMNL2, FMO2, FNIP1, FOXA1, FOXC1, FOXM1, FOXP1, FRMD3, FRS2, FRYL, FRZB, FSCN1, FSIP1, FUCA1, FUT8, FYCO1, FZD4, FZD7, GAB1, GABRP, GAK, GALC, GALNT10, GALNT2, GALNT6, GALNT7, GAMT, GAPDH, GASK1B, GATA3, GATM, GCC2, GCNT2, GDE1, GFRA1, GJB2, GLI3, GLIPR2, GLS, GNPTG, GOLGA5, GOLGB1, GOLM2, GPBP1, GPC3, GPD1L, GPM6B, GPR160, GPT2, GREB1, GSE1, GSTM3, GSTP1, GTF3C5, GUSB, H2AJ, HAGH, HAPLN3, HAPSTR1, HCAR1, HDAC11, HDGF, HDHD5, HEATR5B, HECTD4, HID1, HMGA1, HMGCS2, HNMT, HOXB2, HOXB3, HPX, HR, HSPB8, HTT, IBTK, ICA1, ID4, IDO1, IFRD1, IFRD2, IFT122, IFT140, IGF1R, IGF2BP2, IL27RA, IL34, IL6ST, ILRUN, IMPA2, INAVA, INPP4B, INPP5J, INTS10, INTS13, IQSEC1, IRF2BP2, IRX1, ISOC1, ITGB8, ITPR1, ITPRIP, IVD, JKAMP, JMJD4, JOSD1, JPT2, KANK4, KAT6B, KCNJ3, KCNK5, KCNMA1, KCNN4, KCNS3, KDM4B, KHSRP, KIAA0232, KIAA1217, KIAA1549L, KIF12, KIF16B, KIF2C, KIF3B, KIFBP, KIFC1, KIFC3, KIT, KLF5, KLHDC3, KLHDC7B, KLK5, KLK6, KLK7, KRT14, KRT16, KRT17, KRT18, KRT5, KRT6A, KRT6B, KRT8, KTN1, LAD1, LAMB3, LAMC2, LAMP3, LARGE2, LASP1, LBP, LCN2, LDHB, LDLRAD4, LEO1, LETM1, LFNG, LGALS8, LGR6, LIMK2, LMBRD2, LMNB2, LMO4, LMX1B, LNPEP, LONP2, LOXL4, LRATD2, LRBA, LRFN4, LRG1, LRIG1, LRP10, LRP2, LRP5, LRP6, LRRC41, LRRC8D, LRRFIP1, LSM7, LTBR, LURAP1L, LY6D, LY6E, MACIR, MAD2L1, MAGED2, MAGI3, MAGOH, MAML2, MAN2B2, MAP1A, MAP3K1, MAPT, MARCHF8, MARF1, MARVELD2, MAT2A, MATN3, MCCC2, MCM2, MCM3, MCM5, MCM6, MDFI, MDM2, MED8, MEGF9, MELK, MELTF, METRN, MFGE8, MFHAS1, MGAT4A, MICALL1, MINDY1, MISP, MLF2, MLPH, MMP11, MMP12, MMP7, MOAP1, MOCOS, MORC2, MOXD1, MPST, MPZL2, MRAS, MRFAP1, MRFAP1L1, MRPL11, MRPL12, MRPL14, MRPL2, MRPL37, MRPL51, MRPL9, MRPS10, MRPS12, MRTFB, MSI2, MSLN, MSMB, MSN, MT-ND5, MT1X, MTCL2, MTHFD1L, MTMR2, MUC2, MXD4, MYC, MYO10, MYO1E, MYO5C, MYO6, NAMPT, NASP, NAT1, NCAM2, NCAN, NCAPD2, NCCRP1, NCK2, NCOA7, NCS1, NDUFA9, NEBL, NECAB3, NEK9, NEURL1B, NFATC4, NFIB, NFIL3, NFIX, NFYC, NHERF1, NOB1, NOP2, NOP56, NOTCH1, NOVA1, NPDC1, NPM3, NRIP1, NSFL1C, NTRK2, NUCLEOLIN, NUDCD3, NUDT16, NUP93, NUTF2, NXN, ODC1, OLFM2, ORAI1, P2RX4, P4HTM, PADI2, PANK3, PAPSS1, PARD6B, PBX1, PC, PCDH1, PCF11, PCGF3, PCNX4, PCSK1, PDAP1, PDCD5, PDE5A, PDPK1, PES1, PEX11A, PEX5, PFDN2, PGAM5, PGR, PHB2, PHF12, PHGDH, PI3, PIGQ, PIGT, PIM1, PIM3, PIP4K2A, PITPNB, PJA2, PKIB, PKP1, PLAAT3, PLAGL1, PLD1, PLEKHF2, PLIN2, PLOD1, PLOD3, PM20D2, PNP, PNPO, POLD1, POLR1E, POR, PPIP5K2, PPM1A, PPP1R14B, PPP1R14C, PRELP, PREPL, PREX1, PRKCD, PRKD3, PRKX, PRLR, PRMT1, PRNP, PRR15, PRR15L, PSAT1, PSEN1, PSMB2, PSMB4, PTEN, PTGER3, PTGS2, PTK7, PTPRK, PUM3, PUS7, PVR, PYGB, QDPR, RAB11FIP1, RAB27B, RAB30, RAB31, RABEP1, RAD50, RALGAPB, RALGPS2, RANBP1, RAP2C, RARA, RARRES1, RASD2, RASEF, RBM38, RBM47, RCAN1, RCN1, RCN2, RDH10, RDX, REEP5, RELA, RELB, REPS2, RET, RETSAT, REXO2, RGMA, RHOB, RHOV, RIMS4, RIOK1, RMND1, RNF103, RNF220, RNF4, ROGDI, RORC, RPL13, RPL22L1, RPL27A, RPS10, RPS16, RPS19, RPS19BP1, RPS3, RPS6KA4, RRP1, RRP12, RUNDC1, S100A1, S100A2, S100A7, S100A8, S100A9, S100B, SAA1, SAMD12, SAMD8, SAP30L, SAR1B, SCCPDH, SCGB1D2, SCGB2A2, SCPEP1, SCUBE2, SEC16A, SEC24C, SEMA3C, SEMA3F, SEMA5A, SEPTIN8, SERBP1, SERINC1, SERINC3, SERPINA5, SERPINA6, SERPINB5, SERPINB6, SERPINE2, SERPINI1, SF3A3, SFN, SFRP1, SFT2D2, SFXN3, SFXN5, SGK1, SH3BGRL, SHC4, SIDT1, SIDT2, SIGIRR, SINHCAF, SIRPA, SIX4, SKIC3, SKP1, SKP2, SLC16A1, SLC16A6, SLC19A2, SLC1A1, SLC1A4, SLC22A5, SLC25A29, SLC25A37, SLC25A6, SLC27A2, SLC2A10, SLC30A8, SLC34A2, SLC35F2, SLC35F5, SLC39A11, SLC39A14, SLC39A6, SLC39A9, SLC40A1, SLC43A3, SLC44A4, SLC4A7, SLC4A8, SLC66A2, SLC6A14, SLC7A2, SLC7A5, SLC7A8, SLFN11, SLITRK6, SLPI, SLU7, SMIM14, SMIM15, SMIM22, SMO, SMOC1, SNRPA, SNRPB, SNX13, SNX14, SOD2, SORD, SOX11, SOX8, SPATA20, SPDEF, SPG11, SPG21, SPHK1, SPOPL, SPPL2A, SPR, SPRED2, SPTSSB, SREK1, SRF, SRM, SRP54, SRPK1, SSTR2, ST14, ST3GAL4, STAC2, STAM2, STARD10, STC2, STOML2, STRN3, STX6, SUN2, SURF6, SUSD3, SUSD6, SYBU, SYNJ2BP, SYNM, SYT1, SYT17, SYTL2, SYTL4, TADA2B, TANC2, TAPBPL, TASOR, TAT, TAX1BP1, TBC1D9, TBX3, TCEAL1, TCF7L1, TCF7L2, TCOF1, TEP1, TESMIN, TF, TFAP2C, TFF1, TGFB3, THSD4, THUMPD1, TKFC, TMBIM4, TMBIM6, TMC4, TMEM106B, TMEM123, TMEM144, TMEM150C, TMEM158, TMEM184A, TMEM25, TMEM62, TMEM63C, TMEM87B, TNFRSF10B, TNFRSF1A, TNFRSF21, TNIK, TNNT1, TNS2, TOB1, TOM1L1, TOM1L2, TOMM22, TOMM40, TOP1MT, TOX3, TP53INP1, TPCN1, TPI1, TPM2, TPPP3, TPRG1, TRAK2, TRH, TRIM2, TRIM29, TRIM3, TRIM47, TRIP11, TRIP6, TRIQK, TRPA1, TRPM4, TSC22D4, TSPAN1, TSPAN13, TSPAN15, TSPAN31, TTC3, TTC39A, TTC9, TTLL4, TTYH1, TUBB6, TUSC3, TYMS, UBALD2, UBL3, UBR1, UCHL1, UEVLD, UGCG, UGDH, UGT8, UNG, UQCRH, USB1, USP32, UTP4, VANGL2, VAV3, VGLL1, VLDLR, VMP1, VPS13B, VPS13C, VPS13D, VPS37B, VPS39, VPS41, VPS51, VPS72, VSTM2A, WARS1, WDR5, WDR90, WFS1, WNK4, WWP1, WWTR1, XPNPEP1, XPO5, YBX1, YBX3, YEATS2, YPEL2, YTHDC2, ZBTB37, ZBTB38, ZBTB42, ZFHX3, ZFYVE16, ZFYVE26, ZMYND8, ZNF217, ZNF462, ZNF521, ZNF552, ZNF587, ZNF689, ZNF703, ZNF91, ZNF92

Column: mmc2.xlsx-Breast-Duplicated
Genes (983): A2ML1, AAK1, ABAT, ABCA2, ABCA3, ABCC11, ABCC5, ABCF2, ABHD2, ABLIM3, ACOX2, ACSL4, ACTG2, ADAMTS15, ADCY1, ADCY5, ADCY9, ADD1, ADGRL2, ADGRV1, ADPRS, AFF1, AFF3, AFF4, AFTPH, AGGF1, AGR2, AGR3, AGT, AHNAK, AKAP9, AKR1B1, AKR7A2, AKR7A3, ALCAM, ALDH1L2, ALDH6A1, ALYREF, AMFR, ANKRD11, ANKRD30A, ANKRD50, ANP32B, ANXA1, ANXA6, ANXA9, AP1M2, AP3B1, AP3M1, AP5M1, APBB2, APC, APPBP2, AR, ARF5, ARFGEF3, ARHGAP12, ARHGAP32, ARHGEF2, ARHGEF3, ARL4C, ARSG, ART3, ATG2B, ATL2, ATN1, ATOSA, ATP1A1, ATP6AP1, ATP6V0A1, ATP8B1, AVL9, B4GALT2, BCAM, BCAS1, BCAS4, BCAT2, BCL11A, BCR, BDP1, BECN1, BIRC5, BLTP1, BLVRA, BMAL2, BMPR1B, BOP1, BPIFB1, BRIX1, BRWD1, BYSL, C17orf58, C1QTNF1, C1orf198, C9orf152, CA12, CACNA1H, CACNA2D2, CACNG4, CADPS2, CALB2, CALCOCO2, CAPN13, CAPN6, CAPN8, CASZ1, CCDC125, CCDC170, CCDC6, CCDC71L, CCDC74A, CCND1, CCNE1, CCNG2, CD46, CD59, CDC123, CDC42BPB, CDC42BPG, CDC42EP1, CDC5L, CDCA5, CDCA7, CDH1, CDH3, CDK13, CDK17, CDK2AP1, CDK4, CDKN2A, CDYL2, CEACAM5, CEACAM6, CEBPB, CENPW, CEP20, CERT1, CGA, CHAD, CHD1, CHD1L, CHD9, CHERP, CHGA, CHGB, CHI3L1, CHI3L2, CHMP2A, CHORDC1, CHST15, CHST3, CITED4, CKS1B, CLCA2, CLEC7A, CLIC6, CLSTN2, CLTA, CLTC, CMAS, CMBL, CMTM7, CMYA5, COL11A2, COL17A1, COL22A1, COL27A1, COL2A1, COL9A2, COL9A3, COLGALT1, COMMD2, CORO1C, COX6C, COX7C, CP, CPEB2, CPEB4, CPM, CREB3L4, CRIP2, CRISP3, CRISPLD1, CRNKL1, CROT, CRYAB, CSRP2, CSTB, CTNND2, CTPS1, CX3CL1, CXCL16, CXXC5, CYB5A, CYB5R1, CYB5R2, CYP1B1, CYP2A6, CYP2B6, CYP4B1, CYYR1, DAAM1, DACH1, DCAF5, DCBLD2, DCPH1, DCTN1, DDI2, DDIT4, DEGS2, DEK, DELE1, DEPP1, DESI1, DGAT2, DHRS2, DHRS7, DKC1, DMD, DMXL1, DNAJA4, DNAJB14, DNAJC12, DNAJC13, DNALI1, DOP1B, DRC9, DRG1, DSC2, DSC3, DSG1, DSG3, DUSP5, EAPP, EBNA1BP2, ECEL1, EEF1A2, EEF1B2, EEIG1, EFNB1, EGFR, EIF2AK3, EIF3M, EIF5A, ELF1, ELF5, ELK1, ELN, ELOVL5, ELP2, EMC3, EMP2, EN1, ENPP1, ENTPD5, EPB41L2, EPB41L5, EPG5, EPS8L1, ERBB4, ERBIN, ERGIC1, ERI3, ERLEC1, ERN1, ESR1, ETNK2, ETV6, EVL, EXD2, EXOC2, EXOC6, EXT2, EXTL3, EZR, FAAH, FABP7, FAF2, FAM107A, FAM110B, FAM111A, FAM120AOS, FAM171A1, FAM174B, FAM20A, FAM241A, FAT1, FAT2, FBL, FBLN5, FBXL16, FBXL5, FBXL7, FGFR3, FMN1, FMNL2, FMO2, FNIP1, FOXA1, FOXC1, FOXM1, FOXP1, FRMD3, FRS2, FRYL, FRZB, FSCN1, FSIP1, FUCA1, FUT8, FYCO1, FZD4, FZD7, GAB1, GABRP, GAK, GALC, GALNT10, GALNT6, GALNT7, GAMT, GAPDH, GASK1B, GATA3, GATM, GCC2, GCNT2, GDE1, GFRA1, GJB2, GLI3, GLIPR2, GLRX3, GNPTG, GOLGA5, GOLGB1, GOLM2, GPBP1, GPD1L, GPM6B, GPR160, GREB1, GSE1, GSTM3, GSTP1, GTF3C5, GUSB, H2AJ, HAGH, HAPLN3, HAPSTR1, HCAR1, HDAC11, HDGF, HDHD5, HEATR5B, HID1, HMGA1, HMGCS2, HNMT, HNRNPH2, HOXB2, HOXB3, HPX, HR, HSPB8, HTT, IBTK, ICA1, ID4, IFRD1, IFRD2, IFT140, IGF2BP2, IL27RA, IL34, IL6ST, ILRUN, IMPA2, INPP4B, INPP5J, INTS10, INTS13, IRF2BP2, IRX1, ISOC1, ITGB8, ITPRIP, IVD, JKAMP, JMJD4, JOSD1, JPT2, KANK4, KARS1, KAT6B, KATNIP, KCNJ3, KCNK5, KCNMA1, KCNN4, KCNS3, KDM4B, KHNYN, KHSRP, KIAA0232, KIAA0319L, KIAA1217, KIAA1549L, KIF12, KIF16B, KIF23, KIF2C, KIF3B, KIFBP, KIFC1, KIFC3, KIT, KLF3, KLF5, KLHDC3, KLHDC7B, KLK5, KLK6, KLK7, KRT14, KRT16, KRT17, KRT18, KRT5, KRT6A, KRT6B, KRT8, KTN1, LAD1, LAMB3, LAMC2, LARGE2, LBP, LCN2, LDHB, LDLRAD4, LEO1, LETM1, LFNG, LGALS8, LGR6, LIMK2, LMBRD2, LMNB2, LMO4, LMX1B, LNPEP, LONP2, LOXL4, LRATD2, LRBA, LRFN4, LRG1, LRIG1, LRP10, LRP5, LRRC41, LRRC8D, LRRFIP1, LSM7, LTBR, LURAP1L, LY6D, MACIR, MAD2L1, MAGED2, MAGI3, MAGOH, MAML2, MAN2B2, MAP3K1, MAPT, MARCHF8, MARF1, MARVELD2, MAT2A, MATN3, MCCC2, MCM10, MCM3, MCM5, MCM6, MDFI, MDM2, ME2, MED8, MEGF9, MELK, MELTF, METRN, MFGE8, MFHAS1, MGAT4A, MICALL1, MINDY1, MISP, MLF2, MLPH, MMP11, MMP12, MMP7, MOAP1, MOCOS, MON2, MORC2, MOXD1, MPST, MPZL2, MRAS, MRFAP1, MRFAP1L1, MRPL11, MRPL12, MRPL14, MRPL2, MRPL51, MRPL9, MRPS10, MRPS12, MRTFB, MSI2, MSLN, MSMB, MT1X, MTCL2, MTHFD1L, MTMR2, MUC2, MXD4, MYC, MYO10, MYO1E, MYO5C, MYO6, NAPA, NASP, NAT1, NCAM2, NCAN, NCAPD2, NCCRP1, NCK2, NCOA7, NCS1, NDFIP1, NDUFA9, NEBL, NEK9, NEURL1B, NFIB, NFIL3, NFYC, NHERF1, NOB1, NOP2, NOP56, NOP58, NOTCH1, NOVA1, NPDC1, NPM3, NRIP1, NSFL1C, NTRK2, NUCLEOLIN, NUDCD3, NUDT16, NUDT5, NUP93, NUTF2, ODR4, OLFM2, ORAI1, OTUB1, P4HTM, PAIP2, PANK3, PAPSS1, PARD6B, PBX1, PCDH1, PCF11, PCGF3, PCNX4, PCSK1, PDAP1, PDCD5, PDE5A, PDPK1, PELI1, PES1, PEX11A, PEX5, PFDN2, PGAM5, PGR, PHB2, PHF12, PHGDH, PI3, PIGQ, PIGT, PIM1, PIM3, PIP4K2A, PITPNB, PJA2, PKIB, PLAAT3, PLAGL1, PLD1, PLEKHF2, PLIN2, PLOD1, PLOD3, PM20D2, PNP, POLD1, POLDIP3, POLR1E, POR, PPIP5K2, PPM1A, PPP1R14B, PPP1R14C, PREPL, PREX1, PRKCD, PRKD3, PRKX, PRMT1, PRNP, PRR13, PRR15, PRR15L, PSAT1, PSEN1, PSMB2, PSMB4, PTEN, PTGER3, PTGS2, PTK7, PTPN18, PUM3, PURB, PUS7, PVR, PYGB, QDPR, RAB11FIP1, RAB27B, RAB30, RAB31, RABEP1, RAD50, RALGAPB, RALGPS2, RANBP1, RAP2C, RARA, RARRES1, RASD2, RASEF, RBM38, RBM47, RCAN1, RCN1, RCN2, RDH10, RDX, REEP5, RELA, RELB, REPS2, RET, RETSAT, REXO2, RGMA, RIMS4, RIOK1, RMND1, RNF103, RNF220, RNF4, RNPEP, ROGDI, RORC, RPL22L1, RPL27A, RPS10, RPS16, RPS19, RPS19BP1, RPS3, RPS6KA4, RPS7, RRP1, RRP12, RUNDC1, RUSF1, S100A1, S100A2, S100A7, S100A8, S100A9, S100B, SAA1, SAMD12, SAMD8, SAP30L, SAR1B, SCAF11, SCCPDH, SCGB1D2, SCGB2A2, SCPEP1, SCUBE2, SEC16A, SEMA3F, SEMA5A, SEPTIN8, SERBP1, SERINC1, SERINC3, SERPINA6, SERPINB5, SERPINB6, SERPINE2, SERPINI1, SF1, SF3A3, SFN, SFRP1, SFT2D2, SFXN3, SFXN5, SH3BGRL, SHC4, SIDT1, SIDT2, SIGIRR, SINHCAF, SIRPA, SIX4, SKIC3, SKP1, SLC16A1, SLC16A6, SLC19A2, SLC1A1, SLC1A4, SLC22A5, SLC25A29, SLC25A37, SLC25A6, SLC27A2, SLC2A10, SLC30A5, SLC30A8, SLC34A2, SLC35F2, SLC35F5, SLC39A11, SLC39A14, SLC39A6, SLC39A9, SLC40A1, SLC43A3, SLC44A4, SLC4A7, SLC4A8, SLC66A2, SLC7A2, SLC7A8, SLFN11, SLITRK6, SLPI, SLU7, SMG5, SMIM14, SMIM15, SMIM22, SMO, SMOC1, SNRPA, SNRPA1, SNRPB, SNRPD1, SNX13, SNX14, SOD2, SORD, SOX11, SOX8, SPATA20, SPDEF, SPG11, SPG21, SPHK1, SPOPL, SPPL2A, SPRED2, SPTSSB, SREK1, SRF, SRM, SRP54, SRPK1, SSTR2, ST14, STAC2, STAM2, STARD10, STOML2, STRN3, STX6, SUN2, SUPT5H, SURF6, SUSD3, SUSD6, SYBU, SYNCRIP, SYNJ2BP, SYNM, SYT1, SYT17, SYTL2, SYTL4, TADA2B, TAF5L, TANC2, TASOR, TAT, TAX1BP1, TBC1D9, TBX3, TCEAL1, TCF20, TCF7L1, TCF7L2, TCOF1, TCTN1, TEP1, TESMIN, TF, TFAP2C, TFF1, TGFB3, TGIF2, THSD4, THUMPD1, TIMM44, TKFC, TMBIM4, TMBIM6, TMC4, TMED4, TMEM106B, TMEM123, TMEM127, TMEM135, TMEM144, TMEM150C, TMEM158, TMEM184A, TMEM192, TMEM25, TMEM50B, TMEM62, TMEM63C, TMEM87B, TNFRSF1A, TNFRSF21, TNIK, TNNT1, TNRC6A, TNS2, TOB1, TOM1L1, TOM1L2, TOMM22, TOMM40, TOP1MT, TP53INP1, TPCN1, TPI1, TPPP3, TPRA1, TPRG1, TRAK2, TRAPPC3, TRH, TRIM2, TRIM29, TRIM3, TRIM47, TRIP11, TRIQK, TRPA1, TRPM4, TSC22D4, TSPAN1, TSPAN13, TSPAN15, TSPAN31, TSPAN33, TTC3, TTC39A, TTC9, TTLL4, TTYH1, TUBB6, TUSC3, TXLNG, TYMS, UBALD2, UBL3, UBR1, UCHL1, UEVLD, UGCG, UGDH, UGT8, UNG, UQCRH, USB1, USP38, USP7, UTP4, VANGL2, VAV3, VGLL1, VLDLR, VPS13B, VPS13C, VPS13D, VPS37B, VPS39, VPS41, VPS51, VPS52, VPS72, VSTM2A, WDFY3, WDR5, WDR90, WFS1, WNK4, WWP1, WWTR1, XPNPEP1, XPO5, XRCC6, YBX1, YBX3, YPEL2, YTHDC2, ZBTB37, ZBTB38, ZBTB42, ZC3H18, ZC3H7A, ZFHX3, ZFYVE16, ZFYVE26, ZMYND8, ZNF217, ZNF462, ZNF521, ZNF552, ZNF587, ZNF689, ZNF703, ZNF91, ZNF92
